Paper: PMC11949555
Source: Rummagene, which extracts columns of genes from supplementary tables. Genes are given as human symbols even where the study used another organism, and not in the table's order.

Column: almed-6-1-almed-2024-0101.nxml-Tabla_1-Localización_Cromosómica
Genes (8): BSND CDKL5 CNOT1 EXT1 GEN1 JAG1 PAX9 SPAST

Column: j_almed-2024-0101_suppl_001.docx-1-Gen; j_almed-2024-0101_suppl_001.docx-3-Gen
Genes (15): BSND CDKL5 CLCN1 CNOT1 CUBN EXT1 EXT2 JAG1 NSD1 PAX9 SACS SGCE SLC3A1 SPAST SPG11
